Gene lists read by software from the paper's tables and supplementary files (Rummagene). Names were converted to human gene symbols, whatever the organism studied; row order is not kept.

Genes (238): ACLY, ADAM10, AHNAK, AKR1B1, ALDOA, ANO6, ANPEP, ANXA1, ANXA11, ANXA2, ANXA4, ANXA5, ANXA6, ANXA7, AP2A2, ARF1, ARF6, ARHGDIA, ARPC4, ATP1A1, ATP1B3, ATP2B1, BANF1, BASP1, BSG, CAP1, CAPZB, CCT2, CCT3, CCT4, CCT5, CCT6A, CCT7, CCT8, CD109, CD151, CD44, CD63, CD81, CD82, CD9, CDC42, CDH13, CFL1, CHMP4B, CLIC1, CLIC4, CLTC, CPNE1, CRYAB, CTNNA1, CTNNB1, CTNND1, CYB5R3, CYFIP1, DAG1, DDX3X, DES, DNAJA1, DNAJA2, DPYSL2, DYNC1H1, EEF1A1, EEF2, EHD1, EHD2, EHD4, EIF4A1, ENO1, ENPP1, EPB41L2, EPHA2, EPHB3, EZR, FAM234A, FARP1, FASN, FLNA, FLNC, FLOT1, FN1, GAPDH, GDI2, GLIPR2, GNA11, GNAI2, GNAI3, GNAS, GNB1, GNB2, GPC1, GPI, GSTP1, H1-2, H1-5, H2BC3, HSP90AB1, HSPA8, HSPB1, HSPG2, IGSF8, IPO5, IQGAP1, ITGA3, ITGA5, ITGAV, ITGB1, ITGB5, KIF5B, KPNB1, LAMP1, LAMP2, LDHA, LGALS1, LGALS3BP, LRP1, MACROH2A1, MAP4K4, MFGE8, MIF, MRGPRF, MSN, MVP, MXRA8, MYADM, MYH9, MYL6, MYO1C, MYOF, NAPA, NARS1, NCAM1, NCSTN, NIBAN2, NPTN, PACSIN2, PDCD6, PDCD6IP, PFN1, PGD, PGK1, PKM, PLS3, PLSCR3, PLXNA1, PLXNB2, PPIA, PPP1CA, PPP2R1A, PSMC3, PSMD12, PSMD2, PTGFRN, PTPRK, RAB10, RAB11B, RAB14, RAB1A, RAB2A, RAB35, RAB5C, RAB7A, RAB8A, RAC1, RACK1, RALA, RALB, RAN, RAP1B, RAP2B, RDX, RHOA, RPL18, RPL3, RPLP0, RPS16, RPS18, RPS2, RPS3, RPS4X, RPS8, RPSA, RRAS, RRAS2, RTN4, S100A11, S100A4, SCARB2, SERPINH1, SGCD, SH3GL1, SLC16A1, SLC1A4, SLC29A1, SLC2A1, SLC3A2, SLC44A1, SLC44A2, SLC4A7, SLC6A6, SLC7A5, SNAP23, SNTB1, STOM, SURF4, TCP1, TFRC, TLN1, TMED10, TOLLIP, TPI1, TPT1, TSG101, TSPAN14, TSPAN4, TSPAN6, TSPAN9, TTN, TUBA1A, TUBB3, TUBB6, UBA1, UBB, UBE2N, UGDH, USP5, VAMP3, VAT1, VCL, VCP, VIM, VPS28, VPS37B, YWHAE, YWHAG, YWHAH, YWHAQ, YWHAZ
Column: pone.0084153.s009.xls-ELV-MT-List_of_the_238_proteins_identified_both_in_human_myotube-derived_ELVs_Le_Bihan_et_al_2012_and_in_murine_C2C12_ELVs
Caption: analysis [23], 71 were also included in our list of 334 proteins from ELV-MB (**Table S2**)  The 71 proteins commonly identified both in this study and in the study of Guescini et al. 2010, in ELVs released from C2C12 myoblasts. (XLS)  Click here for additional data file

Paper: PMC3879278
